Paper: PMC11532851
Gene lists read by software from the paper's tables and supplementary files (Rummagene). Names were converted to human gene symbols, whatever the organism studied; row order is not kept.

Column: main.nxml-Table_1-Gene
Genes (28): SLC37A2 SFRP2 MMP1 NKD2 RARRES2 SLCO4A1 CH25H IFI27 IL11 IER3 LY6E MFAP2 RETREG1 FBLN1 ZNF581 IFI6 DDIT4L CLU FNDC1 CNIH3 MYBPH ADRA2A COL14A1 CHI3L1 C11orf96 BST2 PTGDS ARL4C

Column: main.nxml-Table_2-Gene
Genes (24): CNIH3 ARL4C SULF2 RARRES2 COL14A1 TNFAIP6 FOXQ1 CH25H ADAMTSL2 SFRP2 SAA2 CHI3L1 IFI27 SERTAD4 MMP1 SLCO4A1 BST2 IFI6 ACKR3 GPER1 ADRA2A IL11 FNDC1 PTGDS

Column: main.nxml-Table_4-Gene_Symbol
Genes (10): IL11 FNDC1 CHI3L1 IFI27 IFI6 TNFAIP6 SFRP2 BST2 MMP1 SAA2

Column: mmc1.xlsx-DEX-GeneName
Genes (396): GRB2 IFIT1 GNL1 PRPF31 TMEM140 RIC8A MFAP2 CHST3 FBLN1 PPIB RPS9 IL11 RHOG SCMH1 ADGRG1 HLA-DRB5 PRDX2 CTNNA1 SNUPN UBE2L6 FHL3 CDC25B ID3 PEBP1 SAA2 TMEM115 COASY ZFAND2B TMEM132A SDF2 MARCKSL1 TMEM119 OTUB1 PTOV1 NADK HLA-B CLN3 ILF3 HLA-F OXA1L SNRPB EEF2 MMP14 PKIG VAMP5 COL14A1 ENTPD3 CCNL2 PSMB8 TIMP3 BMF PIANP MAGEF1 RETREG3 GPER1 PBXIP1 RPL29 SLC25A11 YKT6 GAS6 SHISA5 TUBA4A IDH3G RPL18A C1S UBL7 GCHFR KXD1 SLC35B2 ANPEP PAQR5 SDC4 CCN4 CHTF8 CDCP1 SLC25A6 PTK7 IFIT3 MSC SLC43A3 LDHA PIK3CD FOXD3 MAGED2 PRMT5 PSAP PSMC3 DMAP1 BSCL2 GPR108 UBA1 GPX4 NIPA1 IL4I1 PPIE BCL2L11 BST2 MOV10 MRFAP1 HLA-DPA1 CPNE1 DNASE2 HLA-DMA ITM2C G6PC3 WDR86 NDUFS2 IFI27 SLC25A39 HSD17B14 PNMA1 ELMOD3 YARS1 LSM10 ARG2 CHI3L1 EDNRA PGD C11orf96 ENPP2 AKR1A1 AGRN CXXC1 WDR73 STOML2 CPXM2 CTSA ZNF385D CA9 POLD2 CIB1 ATG13 VPS8 MOB2 IFI6 BAALC GALNT11 PSMB9 TTC38 CYP27C1 CDK5RAP2 EPHA2 NTHL1 DKK3 MAPKAPK2 RUFY1 LMAN2 DDIT4L SERINC2 RACK1 SCG5 NME4 APMAP RUVBL2 PHF23 EEF1A1 MRGPRF LZTR1 GSTK1 GHRH DCTD CDK5RAP3 UBA7 KIF3C APELA EI24 MYL9 ADRA2A POSTN SFRP1 MYBPH ZBED1 FRMD5 NTMT1 OLFML3 SYT7 RFLNA EPHB2 FNDC1 RSAD2 GPR68 PARD3 DBP SEC13 XPC ELOVL1 DHPS GBA2 PMM1 IDH3B MMP1 HLA-DMB BAP1 SALL2 PPM1G COL5A1 SNRPN OLFML1 TWF2 FAM20A CA12 PAFAH1B3 CUL7 COLEC12 SFRP2 SHISAL1 WBP1L CHID1 EDARADD TP53I11 CH25H LRP1 ADAMTSL2 PLOD1 WASF2 NKD2 PI4KA NTSR1 LUZP1 MADD IL1R1 PQBP1 SNAP47 CIAPIN1 GAPDH AMT PTGDS SPAG7 TMED1 ENO2 MEI4 AUP1 BRK1 NAA10 FIS1 SNRNP25 CCL5 ASS1 RCN3 ZMAT5 WDR6 C6orf89 IER3 LTAP1 PRKAG1 PLEKHB2 CABS1 TAX1BP3 ARL4C LGALS9C P4HB LGALS3BP FTL HADHA HSP90AB1 COG4 BDKRB1 TMEM208 CNIH3 EIF2B4 LYPD1 ANXA6 RGL2 MRPL28 TMED9 UBAC2 TTYH3 MAN1B1 TEX264 RPS3 TNFAIP6 ARAP1 HLA-A NXF1 ACAD9 PRMT1 AGTRAP NUMA1 SLCO4A1 RPL13A ANAPC15 PSMD13 CHD4 AMPD2 C1QTNF1 SMPD1 RAPGEF1 CAPG PTPRU SIRT2 RPL18 TRO PCOLCE RHBDD2 RETREG2 PHGDH CFB ACTR1A MAGED4B CDIPT SMG9 HM13 AAMP HDLBP FAM168B APEH TECR THOC5 CPE KCNN4 WDR74 ENO1 NUDC MMP7 MX1 FGF7 PRKACA SEC61A1 ECH1 TRPC4AP SULF2 PGPEP1 TMEM222 HLA-DPB1 PHB1 EIF3G ELOF1 GRHPR SKIC2 HLA-DRB1 DAG1 EHMT2 NARF ST6GALNAC6 EHD3 SERTAD4 AARS1 ZNF581 TAGLN2 CFI PKM FOXQ1 SSR2 PLTP RNF25 MED27 PACSIN3 ZNF358 SLC6A8 COL6A2 SERPING1 POR TMED3 RXRB NAGK DPCD CYB561A3 ACKR3 CLU RETREG1 NFIX NTM SNU13 ST3GAL1 AHSA1 CD2BP2 CHPF2 SDHA PLAUR IL10RB TNC PGAM1 AKR1B1 SLC38A5 GET3 LY6E DGCR6L TXN2 CMPK2 NDUFA13 BGN PTPA ERGIC3 STARD10 GRINA IFI35 B4GALT3 ZYX IGBP1 RARRES2 DAP ISG15 ATG101 PSMF1 SLC4A2 MAP1A

Column: mmc1.xlsx-BDS-GeneName
Genes (51): BAALC FOXQ1 TNFAIP6 RIT2 ARL4C NTSR1 COL14A1 RSAD2 SLC37A2 KCNQ2 LGALS9C IFI6 IFI27 ID2 GPER1 TNFSF10 ADRA2A CABS1 IL11 MMP7 RETREG1 TDRD10 NIPA1 RASD1 ANGPT4 CNIH3 SERTAD4 SCG5 MX1 SEL1L3 ACKR3 DDIT4L ADAMTSL2 SLCO4A1 RARRES2 CXCL12 MMP1 SAA2 PTGDS BDKRB1 CHI3L1 C20orf204 FNDC1 SULF2 MYBPH DPEP3 BST2 CH25H PAQR5 IFIT1 SFRP2

Column: mmc1.xlsx-FLT-GeneName
Genes (736): UCKL1 CA11 OAF ADISSP ZBTB48 DPP4 ATG9A PIN1 NTN1 MRPL23 ZMAT3 KYNU MXD4 SGSM2 SNAP47 SLC35B2 CLU GRINA CCL7 THOC5 AKAP8L C11orf96 ARPC1B SDF4 AUP1 INO80B RPS19BP1 MTCH1 PKIG FAAP100 PLEKHB2 GNB2 MAPK12 AHSA1 PLOD1 GOLGA6L9 COL14A1 PACSIN3 MDFIC RUFY1 TMEM63A UNC93B1 CARS1 DNASE2 DTX3 ARHGAP35 BTBD2 DPP7 BGN ARFRP1 GAK C1QTNF1 ARG2 FNDC1 RAB34 PEX6 SERTAD4 URGCP S1PR1 ARF1 CUL7 P4HB RHOD P4HA2 WDR73 IMPA2 BSCL2 PITHD1 PBXIP1 THAP7 STX10 HSD17B14 CPNE1 PPP2R3B MICAL1 DNM2 IRAK1 SUN2 GNPDA1 SCAND1 CCND1 RIN3 RRBP1 MAP2K2 TGFB1 GMDS NAGK FAM3A CHI3L1 NTSR1 CLCN7 RNASET2 SELENOO DOHH TYK2 FOXQ1 RAB29 SLC4A2 SMARCB1 FAM20A RPL29 IL1R1 CTSA AP5Z1 MMD2 BMP2 ULK3 MIB2 TMEM115 G6PD CA9 ENO2 GPAA1 PSMF1 ENTREP3 PHB1 CSK RNH1 SNRNP70 ECE1 SLC25A6 ZNF513 TOP3B TSPAN17 RETREG2 FTHL17 SMPD1 MCOLN1 QPRT CTSD LZTR1 PLD3 NT5C3B PCBP4 GPS1 UBE2L6 PSMG3 GPR137 MRPS34 ADRA2A ADAM15 HLA-DPA1 WDR46 GRAMD1A CORO1B PHGDH AGT SAA4 ACP5 EXOSC5 CTDNEP1 GPER1 APEH ZNF365 BCL2L11 TAGLN2 NME4 NTMT1 INF2 OLFML3 TRMU PTPRU ATG2A SLC7A8 MYBPH RPS9 HOMER3 YKT6 DHX38 ACKR3 TRAPPC6A DNAJC4 DHPS CRIP2 E2F4 SAA2 FOXD3 PNMA1 HPS1 RPL28 PPP1CA ACP2 DBP PTGDS IKZF1 ZNF282 JUND OTUB1 CD81 SRM GTF3C1 DHRS4 NUDC MMP14 DAP CHST14 PRKD2 SERINC2 KIAA0930 TECR SLC33A2 PIAS4 ELOF1 RRP12 UAP1L1 ENO1 GET3 PEMT LIMK2 ENDOV LMAN2 PPIE ARL6IP4 MPG RPF1 BST2 RIPK3 VAC14 RFNG RUVBL2 RIC8A SLC6A8 GPX3 UBAC2 MAFB KCNG2 LAMB2 SEPTIN4 ARAP1 NR1H2 SPEG CSNK1G2 ADAMTSL2 SIRT6 SEL1L3 PKN1 COMT FBLN1 GNL1 ENSA XPO6 CCN4 IFI27 NHS MEN1 TMCC2 UBXN6 ORAI2 HAS1 CLN3 H2AC25 KLHDC8B AAMP RXRB SH3BP5 DISP3 PHF23 CSF1 LAPTM4B HM13 FAM50A NUMA1 SKIC2 ASS1 GYPC CYP46A1 POMGNT2 EI24 BAIAP2 CXXC1 DAGLB ABHD17A TRPC4AP KPTN SHISA5 GPR108 LTBP3 SEC13 LONP1 TTYH3 MMP1 COG4 SLC5A3 IER3 RETREG1 CCDC22 KIF7 FAM167B CHST3 DHRS13 SERPING1 COPE MAP1LC3A MOV10 NUCB1 AARS1 PQBP1 EHMT2 COL5A1 ZBED1 POLD2 PIGQ PARD3 MMP15 COL6A2 NARF IL11 RARRES2 GADD45GIP1 GALNT11 XPC PAQR5 NOSIP BAP1 DBNL SLC44A2 STOML2 BCAP31 CENPB NOP53 DVL1 PITPNM1 TPGS1 AZIN2 GALK1 PGS1 SLC27A4 PRDX2 SGSM3 CLDN23 EPGN NT5DC2 SNTB2 MAEA LYPD1 MLST8 FOLR2 NUBP2 MRFAP1 RAB40C CDK5RAP3 VMA22 CDC25B MXI1 BRINP1 HRAS RBCK1 EDARADD PMAIP1 AIP HOXB2 ST3GAL1 PGAM1 CPXM2 PHLDA3 HSPB1 TP53I11 TEX264 WBP1L SH2B1 PMPCA SULF2 FUS IFIT3 FADS3 KIAA2013 DCUN1D2 MAF1 CFB AMDHD2 PDXK SLX9 B3GNT9 ASPSCR1 TBL3 CLDN15 CHD4 VGLL4 GCHFR AKR1C1 IL4I1 HLA-B CIRBP HLA-F MAN2C1 CPZ SPACA6 ZNF385D MAGEF1 LY6E ABCA1 PRPF31 HPCAL1 INPPL1 LRPAP1 SLC25A42 TENT5A ATG101 SCRN2 GALE GTPBP6 CYBC1 PTOV1 SLC1A5 TXN2 AMT DAZL CTDP1 APOE SNRPB CYBA SQSTM1 RGL2 SLC66A2 FRMD5 CYB561A3 AQP9 MED12 GGA1 KXD1 ZMAT5 KLHL22 RNF40 B4GALT3 CYP27C1 LMF2 FNDC4 HDLBP ABCC10 HSD11B1L CH25H SPNS1 SYT7 ECH1 SLC43A3 ZFTRAF1 SPAG7 C4B BCR CDIPT MFSD12 LAMTOR1 CAPS BCKDK ZDHHC12 SIRT2 MAPKAPK2 MAGED4B EIF2B4 AKR1A1 PSMC3 FBLIM1 AP1B1 PSMB9 SLC38A5 KLC1 FAM20C AP4M1 KIFC3 CANT1 CEMIP CHMP4B TNFAIP6 CNPY3 BRD9 ZNF581 USP19 CD2BP2 RCN3 RBM19 JMJD7 MRGPRF MED27 FKBPL PSMD3 ARMC9 RRP1 OBSL1 PLEKHM2 RCC1L POR CCDC124 RPS2 PNPLA6 SLC22A17 NIPA1 NECTIN2 SIPA1 PLAUR ZRSR2 PIANP CLPTM1 COMMD7 RPL13A HAUS7 GDF5 ATP13A1 UBA7 EIF4G1 LGALS3BP C1QTNF4 ZFAND2B CCNQ ORM2 KIAA0319L SALL2 TENT5B TNIP2 DCTD PITX1 IFI35 PTK7 MED16 PPP1R15A SMG9 MSC AGTRAP MAN2B2 DEAF1 AMPD2 GSDMD RIT2 TMEM140 C1S PGPEP1 WDR13 CC2D1A UBE2M TUBA4A PLXDC1 MAD1L1 CSF2 MROH1 LTAP1 MVB12A WDR6 CHID1 TMEM203 USP30 IL6 ANKZF1 NISCH CABS1 ATAD3B MPPE1 MRPL38 CAPN1 SFRP1 SLC39A8 LTBR CFAP410 CAPG EGLN2 MAPK3 CPTP TAX1BP3 WASF2 TCEA2 TMEM94 MED15 GPX4 PIP4P1 TBC1D17 NADK SH3GLB2 MAN2B1 ADPRS PCOLCE ABTB1 UBL7 PEBP1 BBLN PTGES2 SERPINB3 ADD1 EIF3G FIS1 TIMM44 PPIB TSR3 MADD TSC2 EDNRA NAPRT KMT2B MRPL12 RASGRF1 STEAP2 UBE2Z TMED9 TWF2 APMAP KCND2 LAMA4 G6PC3 BMP4 IFI6 PLEKHJ1 ZNF503 FBXW5 DMAP1 TMED3 ZNF358 CPSF1 ACSF3 GAS6 PLXNB2 MGAT1 MFAP2 ENG YPEL3 SMARCD2 FTL IGSF9B TDRD10 TCN2 GALNS UROS NDUFS2 LSM10 AKR1C8 PI4KA IL17RC TSPAN9 TUBGCP2 IL10RB MLLT1 SDHA ZFPL1 PLPPR2 THAP11 LSM4 AKR7A3 SESN2 SLC25A11 BMF CA12 WDR74 GOLGA6L4 SLC3A2 CNIH3 DDIT4L STARD10 TSC22D4 APBB1 EML3 LTB4R SLC25A1 ANPEP PYCR1 RAPGEF1 IDH3B MYLIP PSAP SEMA3F MATN2 NBEAL2 TRMT2A H1-10 MAGED2 DNPEP CYTH2 NTHL1 BORCS6 CHPF2 STK32C SLCO4A1 CDC37 FHIP2B SLC25A39 ARL4C GUK1 SHKBP1 HLA-DMB WDR86 NUP214 MOB2 MVD TMEM208 GPAT4 SCARF2 MEI4 DKK3 LRP1 SPG7 SLC37A2 SFRP2 PANK4 CCNL2 MMP3 LRP10 HERC2 SNRPN EHD3 TMEM132A HMCN1 RALY H2AC19 PPM1G GMPPA SRSF9 NRBP1 P4HTM RASD1 MRPL28 VPS39 SLC75A1 DNAJB2 ST6GALNAC6 NAMPT TUBGCP6 SSNA1 EEF2 ID3 WBP2 ST3GAL4 MFGE8 DMKN VEGFA MAFG MAN1B1 CIB1 TMED1 SOBP ARAF HDAC11 DGCR6L UNC45A CDCP1 XAF1 ESRRA LRSAM1 TTC38 MED25 QSOX1 LY6G5C
